Paper: PMC4753123
Gene lists read by software from the paper's tables and supplementary files (Rummagene). Names were converted to human gene symbols, whatever the organism studied; row order is not kept.

Column: v1.xml-Table_1-Abbreviation
Genes (13): ALAS1, CBS, CTH, FGD1, GAD1, GATM, GPT, GUCY2C, KYNU, OAT, PSAT1, PSD, SERPINA1
